Paper: PMC8891931
Gene lists read by software from the paper's tables and supplementary files (Rummagene). Names were converted to human gene symbols, whatever the organism studied; row order is not kept.

Column: DataSheet1.docx-1-Antibodies
Caption: Click here for additional data file
Genes (6): ALDH1A1, IRF7, CD44, SOX2, GAPDH, PROM1
